Paper: PMC8441146
Gene lists read by software from the paper's tables and supplementary files (Rummagene). Names were converted to human gene symbols, whatever the organism studied; row order is not kept.

Column: mmc2.xlsx-DIA-m6A-upregulated_proteins-Table_S8_Endogenous_m6A_binders_in_three_biological_replicates_using_DIA_approach_Related_to_Figure_4
Caption: volcano plot was used to display the results (Figure 4A and Tables S7 and **S8**)  Table S8. Endogenous m6A binders in three biological replicates using DIA approach, related to Figure 4
Genes (61): AKR1C3 APOBEC3C ASCC3 BCLAF1 CAMK2G CCAR1 CCDC18 CSDE1 CSTF3 DHX36 DIS3L2 FARSA FIP1L1 GALNT2 GEMIN8 HLTF HMCES HMG20A HNRNPD HNRNPLL LMAN1 MRPL49 MSI2 MTOR OAS3 PARP1 PATL1 PPIL1 PURA RBM39 RBM7 RBMS1 RBMS2 RECQL RNASEH1 RPA1 RPA2 RPA3 RPS18 RRBP1 SF3B4 SMARCAL1 SSBP1 STRAP SUB1 SUPT5H TIA1 TIAL1 TOP1 TOP3A TREX1 TSLIG3B TSNAX U2AF2 UBR5 XTBD1 YTHDC2 YTHDF1 YTHDF2 YTHDF3 ZCCHC8

Column: mmc4.xlsx-DIA-Am-upregulated_proteins-Table_S10_Endogenous_Am_binders_in_three_biological_replicates_using_DIA_approach_Related_to_Figure_5
Caption: Am. Using the above optimized conditions, we identified 54 proteins upregulated significantly (Figure 5A, **Table S10**)  Table S10. Endogenous Am binders in three biological replicates using DIA approach, related to Figure 5
Genes (49): ATP5F1B ATXN2L BANF1 C1orf35 CANX CPNE1 DDX1 DUS3L DYNC1I2 EZR FH FN3K FN3KRP GTPBP4 HSP90B1 HSPE1 LMNB2 MAPRE1 MTOR PDAP1 PGAM1 PKM PLIN3 PSMA7 PSMB3 RBMX RFC2 RPL29 RPLP1 RPS21 RPSA RPUSD2 RTCB RTRAF S100A6 SEC61G SERPINH1 SNRPE SOD1 SQSTM1 STIP1 TEAD1 TFRC TSLIG2 TSLIG3A TSR2 VRK1 WDR5 ZC3H15
